Paper: PMC7989087
Gene lists read by software from the paper's tables and supplementary files (Rummagene). Names were converted to human gene symbols, whatever the organism studied; row order is not kept.

Column: 13104_2021_Article_5521.nxml--TSP_vs_ATLL
Caption: The number of **1**  List of the up-regulated (positive logFC) and down-regulated (negative logFC) hub genes in TSP vs. ATLLGeneCD44VEGFATLR2ACACBSTAT3TLR4EHMT2LYNTP53CHUKKITSERPINE1CREB1MAP3K1BTKTOP2ACD19SOCS3SRCBRCA1IRS1RANBP2EEF2EGR1TBPIGF1RAPP
Genes (30): CALM1, PIK3R1, PPP2CA, FN1, EZH2, NOS2, SMAD2, PARP1, RB1, PTK2, NGF, PIK3CD, ESR1, PTGS2, XPO1, MAPK14, CAD, CXCL8, GMPS, CTNNB1, YWHAZ, ITGA2, CBL, PRKCB, NFKBIA, CDKN2A, PHLPP2, TNF, PPARG, HGF

Column: 13104_2021_Article_5521.nxml--Unnamed_2
Genes (27): EEF2, TLR2, TOP2A, SERPINE1, TLR4, RANBP2, VEGFA, LYN, CREB1, SRC, STAT3, BRCA1, CHUK, ACACB, BTK, SOCS3, EGR1, APP, CD19, IGF1R, EHMT2, KIT, IRS1, TP53, MAP3K1, TBP, CD44
